Paper: PMC8138173
Source: Rummagene, which extracts columns of genes from supplementary tables. Genes are given as human symbols even where the study used another organism, and not in the table's order.

Column: fgene-12-665769.nxml--Gene
Caption: we identified single or clustered dmCpG within a number of obesity and metabolism-related genes (**Table 1**)  Selected relevant promoter BMI-dmCpGANKLE2ASAH1ATP13A4CCNL1GSTM5HIF3AHOPXVEGFCDCLK1ZNF718MTHFSSPIRE2
Genes (12): ASAH1, MTHFS, CCNL1, ATP13A4, DCLK1, SPIRE2, VEGFC, ZNF718, ANKLE2, GSTM5, HOPX, HIF3A

Column: Table_5.XLSX-OwPSvsOwFS-Unnamed_3
Caption: only two and one dmCpG, respectively (Figure 3A). The dmCpG list is provided in **Supplementary Table 5**  Click here for additional data file
Genes (105): CARD19, ZNF292, WDR26, FOXA2, DPEP3, PPP1R3E, KIAA0930, TMEM87B, RHBDL3, WDR70, ARHGAP23, SBK3, KLHL32, COL7A1, SPIDR, TUSC1, MEX3B, OR4D2, SPI1, KCNH6, AJAP1, ARC, LY75, ARID3A, SLC6A19, PAN3, COL11A2, BICDL2, PRRT3, RAD51, AFG3L2, TTYH3, ABR, PLEKHG2, MYO15A, CRLF1, ZNF214, DELE1, OPN4, FGF8, GRID2IP, NPEPL1, GPR108, CARS2, TMEM131, ABTB1, CSNK1D, LSP1, FPGS, CD5, SCD5, GJA3, HSF1, TMEM121B, ADISSP, GPR19, AVEN, CNNM4, MAP4K2, IRX2, PACSIN1, HVCN1, USP14, NFATC1, ASAP3, RPL23A, CDH3, ITPRIPL2, GATAD2B, PTBP2, RREB1, FBLIM1, NHERF2, DUSP7, ITGBL1, ANKRD34B, PAQR8, JAML, ZFPM1, PLOD3, HNRNPF, PCGF6, TUB, TFG, ZFP36L2, KLF3, TCAF2, IRX4, MACROD1, TSC1, UBXN1, CLSTN1, LRRN2, RP1L1, KIF26A, KCNJ4, SNX1, NUB1, DYNLT2, KRTAP4-8, NELFE, TTC29, PAFAH1B1, PBX1, GCK

Column: Table_3.XLSX-Hoja1-Unnamed_3
Caption: EPA were associated with most dmCpG within SFA, MUFA, n-6, and n-3 PUFA, respectively (**Supplementary Table 3**)  Click here for additional data file
Genes (116): SPATA31C1, CEP68, SLC1A1, RNF39, WASHC5, ARFIP1, TRIM8, SCIMP, CDH18, TRAPPC6B, GRIN2A, STRAP, C20orf96, TBC1D5, ZNF718, CERS3, LHX6, CRISP2, ABCC4, ATP6V1F, MACF1, MEP1A, DTX2, DYNC2I1, SLC18A2, ATP10A, SHCBP1L, ABTB2, NPNT, RELL1, ADAMTS12, AMD1, SYCE1, CREB3L2, ANTXR1, CUBN, TOMM40, PALD1, SPIRE2, KRTAP12-3, SLC27A1, ARNT2, ATG101, NWD1, ETV5, PRDM16, ACACB, ABCC5, NOX5, TMEM132D, INPP5B, CCAR1, ASGR2, SND1, CDK13, HSPA12B, FBRSL1, IFIT5, BDP1, HIVEP3, ACBD5, ZCCHC7, RPTOR, TGFBR3, AQP12B, ARHGEF38, OPCML, DOCK1, ESPNL, COL25A1, PRKG1, ATXN10, KRTAP3-1, GALNT9, RPF2, SCRIB, TRUB2, VEGFC, PCDHB13, CBLN1, NFATC1, EBF4, POU2AF1, GSTM1, ZNF260, MRPL28, TDRP, CAPN8, SLCO6A1, SIRPB2, ABO, CFAP74, RBPJ, HSF1, ATP13A4, CAMK1D, PCDHB8, MGAT1, SLC4A7, SLC12A7, SVOPL, GOLGA3, MKLN1, CHN1, GIGYF2, DUSP3, DNAAF1, LCLAT1, CD34, SETDB1, SIRPB1, CACHD1, HOPX, KIF25, CYP2E1, TRIM61

Column: Table_2.XLSX-Hoja1-Unnamed_3
Caption: across prandial states as proportions of FS and PS dmCpG, respectively (Figure 1A and **Supplementary Table 2**)  Click here for additional data file
Genes (46): LHX6, ZNF329, SLC4A7, TTLL10, CREB3L2, KAZN, ARFIP1, GSTM5, HIP1, MTHFS, CERS3, SETDB1, ADCY1, IL1R1, ZNF718, SHCBP1L, CCAR1, TRAPPC6B, IFIT5, ESPNL, ZHX2, RFTN1, GALNT9, NFATC1, LCLAT1, CACHD1, HOPX, ATP6V1F, CUBN, GRIN2A, DYNC2I1, RPTOR, DUSP3, CAMTA1, CHN1, TANK, DTX2, TOMM40, EPB41, CRISP2, NFIA, CYP2E1, COL25A1, ATXN10, TRUB2, CBLN1

Column: Table_1.XLSX-Hoja1-Unnamed_3
Caption: states, i.e., 37 and 14% of FS and PS BMI-dmCpG, respectively (Figure 1A and **Supplementary Table 1**)  Click here for additional data file
Genes (75): TIAM2, ELL, ADAP1, SPTLC3, CATSPERG, CUBN, ZNF260, SLCO6A1, CTNNA2, CTSH, CHN1, DCLK1, CAMK1D, SLC9A9, CACHD1, GOLGA3, KLHL3, LDLRAD4, CIDEA, KAZN, AQP12B, HOPX, CEP131, FERRY3, NWD1, FDFT1, ASAH1, DAPK2, CAMTA1, SPIRE2, TSPEAR, GSTM5, CTIF, TCFL5, ZNF718, CRISP2, KNCN, ANXA13, VEGFC, ANKLE2, ESPNL, DRAXIN, ATP13A4, PPP3R1, TDRP, USP16, ARHGAP21, TRUB2, APOL2, PRDM16, CA5A, ASGR2, DSCAM, ADCY4, GRIN2A, ATP11A, CACNA1I, GALNT9, TBCD, IFIT5, ARFIP1, MS4A3, HIF3A, NFATC1, NTM, MRPL21, CFAP58, SYNE2, CCNL1, LOC728392, CCDC102A, RPH3AL, CD6, MTHFS, RPTOR

Column: Table_6.XLSX-Hoja1-Supplementary_Table_6_TFBS_enrichment_in_genes_harbouring_Ow-dmCpG
Caption: of known transcription factors involved in lipid metabolism and obesity (p < 0.05, FDR; **Supplementary Table 6**)  Click here for additional data file
Genes (6): TF, REPIN1, SREBF1, TCF3, RREB1, PAX5
